Source: Rummagene, which extracts columns of genes from supplementary tables. Genes are given as human symbols even where the study used another organism, and not in the table's order.

Genes (5): DNMT3B, GAPDH, RUNX2, SATB2, SNAI2
Column: v1.xml-Table_1-Unnamed_0

Paper: PMC13673369
